Gene lists read by software from the paper's tables and supplementary files (Rummagene). Names were converted to human gene symbols, whatever the organism studied; row order is not kept.

Genes (6): ACTB, DKK1, DVL1, ENO2, LRP5, LRP6
Column: 41598_2025_Article_90045.nxml-Table_2-Genes

Paper: PMC11889187
